Gene lists read by software from the paper's tables and supplementary files (Rummagene). Names were converted to human gene symbols, whatever the organism studied; row order is not kept.

Genes (64): ESD, NOTUM, PAFAH2, ABHD12B, TEX30, PARL, FAAH2, LIPA, ABHD11, SERAC1, LIPE, SCPEP1, CES1, FAAH, AIG1, AFMID, PREP, LYPLAL1, PPT2, ACOT2, ABHD2, ABHD3, ABHD6, ABHD10, RHBDD1, RBBP9, CTSA, LYPLA2, OVCA2, APEH, NCEH1, PREPL, BCHE, CPVL, PNPLA8, DAGLB, TPP2, ABHD14B, ABHD17A, PRCP, PNPLA6, PGAP1, ABHD4, PPME1, LIPC, CES3, ABHD13, PAFAH1B2, PAFAH1B3, KLK6, DPP9, DDHD2, ABHD12, PNPLA3, IAH1, DPP7, PNPLA4, ABHD16A, CES2, DPP8, LYPLA1, FASN, PLA2G15, ABHD17B
Column: 41467_2017_1319_MOESM4_ESM.xlsx-Filtered_SHs-Unnamed_1
Caption: Supplementary Data 1

Genes (462): HNRNPH2, HSP90AA1, SRSF2, HBA2, BAIAP2, DDHD1, PLA2G15, RPL32, EEF1A2, SLC25A20, H2BC26, LBR, PRPF38B, RPL7A, H2BC14, OAT, PTBP1, VDAC2, PLD3, RPL27A, ILF3, CTTN, EMD, HDHD3, ABHD4, KRT10, PNPLA8, HACD3, RPS12, ACSL4, H1-0, ATP2A2, CES1, RBM14, KHSRP, MCCC2, RTN4, SLC25A6, DPP9, EEF2, ACACA, RNPS1, P4HB, LPCAT3, UBA1, SURF4, RSL1D1, SLC3A2, ARL6IP4, CANX, ABHD2, WFS1, RPL39, DHRS4, RPL18A, LDHA, IAH1, PAFAH1B2, MGST1, LIPA, SAMM50, KRT9, ALB, SYNCRIP, ABHD17C, RPL26, PARL, PGAP1, PCBP2, RPL13, ABHD12, NONO, FAAH, PCBP1, RPL21, HACL2, LYPLAL1, IMPDH2, OVCA2, BCLAF1, RBM3, MCCC1, RPS27A, PTGR3, PREP, PSMB2, PGGT1B, AKR1C3, TUBA4A, GSTA4, BTD, MDH2, CHTOP, ABHD17B, EIF4A2, SNRPD1, APOBEC3D, GLUD1, CPVL, PNPLA3, MYH9, HFE, H2AZ1, DDX3X, DCD, RPS23, SF3B3, NOTUM, SLC2A1, ACTN4, HSD17B12, EEF1A1, RPL29, H2BC18, RPS4X, SRSF5, EIF4A3, H2BC12L, PAFAH1B3, DHX9, LUC7L2, NLN, HSD17B8, PPAN-P2RY11, HSPA9, GPX2, ABHD10, FAAH2, RPS3, HNRNPA1, SNRPB, AKR1C1, LYPLA1, BCHE, AK2, H3-5, XRCC6, SNX27, SLC25A4, DCTPP1, GTPBP4, SCAF1, MTHFD1, RPL7, HLA-A, CLTC, RHBDD1, PLRG1, PAFAH2, RPL10, MATR3, ZMPSTE24, SHMT1, SNRPN, LIPE, PDXK, KRT1, HNRNPUL1, HNRNPC, ANXA2, KRT18, KPRP, RPS8, RPL3, EEF1G, HSPD1, SCPEP1, HNRNPL, TECR, RPL31, DDX46, PTGR2, ABHD13, SRSF4, STT3B, NCEH1, PPT1, H2AZ2, SLC25A32, PRP4K, HADH, DDX17, RAN, CLPTM1, SRRM1, SND1, HNRNPH1, ACAD11, NUCLEOLIN, TUBB4B, TRA2B, DDX39B, PEBP1, LDHB, STT3A, ENO1, PCCA, ACTBL2, AIG1, DYNLL1, H4C16, PCBP3, ABHD6, PANK4, PRPF38A, RPL15, LYPLA2, PREPL, KRT5, AFMID, HNRNPD, PARP16, GLUD2, U2SURP, KRT16, PPAN, PRDX3, SLC25A3, NKAP, H2BC13, CCT8, NAMPT, EPHX1, LUC7L3, PSMB6, RPL6, HSPA8, TUBA1A, ACTN1, TUBB, GORAB, ACAT1, APEH, PRSS2, SLC27A2, HNRNPU, GSTO1, PPME1, FUBP3, HSP90AB1, TIMM44, EIF4A1, ESD, SYNE2, HSD17B11, HSP90B1, TUBB3, VIL1, KRT8, GDI2, H1-5, SRSF10, PSMB1, THRAP3, HNRNPF, CES3, ABHD11, AKR1C2, C1QBP, H3-4, ARL6IP5, PHB2, HLA-B, LRPPRC, HNRNPR, PSMA7, APOBEC3C, TARS1, H3-3B, HNRNPA0, RPS24, HNRNPA3, CTSA, DPP8, HNRNPK, TM9SF2, UBC, TPP2, PNPLA2, SRSF11, HLCS, SLC16A3, ISOC2, PPT2, DPP4, ZCCHC17, PRSS1, PSMB7, HTRA2, IVD, SLC7A5, H3-7, CFL1, GSTK1, PRKDC, RSRC1, HSPA5, ABCC1, PABPC1, FAU, GHRH, ABHD17A, GYG1, SLC1A5, KRT2, PIGU, YWHAE, SOAT1, RPN1, LIPC, HNRNPH3, DDHD2, CPT2, KRT77, KRT14, GATD3, RSRC2, TEX30, ATP1A1, CTSD, HSD17B10, ATP5F1B, ALDH1B1, DDX39A, FASN, PGAM1, PABPC3, SEC23IP, UGT1A3, PPARG, PRSS3, SRSF6, PSMB5, VDAC3, SNRNP70, PPIG, PGRMC1, ABHD14B, CD9, ISOC1, ADK, ACOT2, DHRS1, PHB1, CES2, FTSJ3, RPL19, SLC2A3, ACTA1, PC, PNPLA4, SPR, SF3B5, GGH, ABHD12B, SLC25A14, TRIP4, DPP7, HLA-C, CTSB, SNRNP27, ZNF831, SFPQ, RBM39, HNRNPA2B1, KRT13, RACK1, YWHAZ, KRT19, CTSC, SREK1, KRT3, CYCS, CACTIN, PRDX1, FLOT2, MGST3, HNRNPAB, SLC25A5, GAPDH, H2BC21, KRT78, RPN2, PRPF8, KRT17, RPL4, LACTB, ACOX1, ACTB, RPS6, QRSL1, CPT1A, PYCR1, RPL8, HSDL2, H1-2, PRKCSH, UBA52, VIM, RBBP9, TMX1, RBBP6, KRT6A, PSMB4, DDX5, KRT75, SCCPDH, GPATCH8, SRRM2, PKM, H2AC25, HNRNPDL, NIPSNAP2, RBMXL1, TP53I3, SIAE, ALDH2, CD81, GANAB, RPL36, RPL18, JUP, FLNA, DAGLB, KLK6, FAH, PSMA6, GSTP1, ECHS1, ABHD16A, TRIM28, H3C12, PRCP, RPS9, RPL24, PSMB8, SERAC1, ARGLU1, RPL13A, SRSF3, RPS16, HNRNPUL2, GHITM, KRT80, RPL23, HADHA, IPO5, SLC16A1, DYNLL2, PARK7, SHMT2, PNPLA6, SRSF7, IARS1, TMEM165, DSP, YWHAQ, ABHD3, PFN1, FKBP1A, NIPSNAP1, ECI2
Column: 41467_2017_1319_MOESM4_ESM.xlsx-4j_0_5_µM_rep_1-symbol
Caption: Supplementary Data 1

Genes (334): ALDH2, KLK6, MDH2, RAN, HSPA8, RPL24, TUFM, MYH9, RPS3, KRT38, HSD17B10, AKR1C2, RPL5, PANK4, LYPLA2, DDX39A, NONO, RPS4X, H2AC25, PSMB8, SLC2A3, PREP, PNPLA8, ABHD16A, ACTN4, SCCPDH, CSE1L, ACOT4, PCCA, DDX3X, UGT1A4, DHX15, CES2, SURF4, H2AZ2, PRCP, TUBB3, EEF1A2, DDX5, ALDH1B1, KRT16, ABHD17B, PDIA3, UGT1A10, PSMB2, HNRNPR, PTGR3, OVCA2, PAFAH2, FLNA, PKM, SLC27A2, HNRNPD, PNPLA4, SF3B3, ENO1, DDX21, DPP9, GDI2, SNX27, RBM39, ABHD6, UGT1A1, KRT9, KRT31, H2BC12L, EEF2, HACD3, ESD, ACTBL2, PRKDC, KRT13, UGT1A6, NUDT8, GANAB, PFN1, VDAC2, LYPLA1, DOK7, HNRNPA2B1, KRT8, GOT2, KRT81, HNRNPL, RPN2, DPP7, PSMA6, ACAD11, KRT78, NCEH1, ATP2A2, ACOT2, SF3B5, HNRNPUL1, PSMB5, ABHD11, HNRNPU, ABHD10, H3C12, ACTA1, ANXA2, UGT1A3, HDHD3, KRT5, LDHB, HNRNPDL, RBBP9, ABHD3, ILF3, AFMID, LRPPRC, ACSL3, ANXA11, PARP1, KRT83, SLC25A3, DPP8, PRSS1, HSD17B8, ARL6IP5, MYH10, ABHD12, ABHD17A, RPL15, CLTC, SOAT1, KRT36, RPLP0, YWHAG, AKR1C1, TUT7, PSMB7, NOTUM, AIG1, ACOT7, AIFM2, DDX39B, LYPLAL1, DNAH10, PAFAH1B3, HNRNPM, KRT2, NPM1, H3-7, CTSC, TM9SF2, LIPA, ECHS1, PARP16, HNRNPA3, SHMT1, H1-5, DDHD1, ATP5F1A, EPRS1, EIF4A1, ACAT1, HNRNPH3, SLC25A5, HNRNPK, H2BC18, LDHA, AKR1C3, KPNB1, PRDX3, ACTA2, DAGLB, H2BC14, NLN, IAH1, ACLY, EEF1G, TPP2, RPL30, KRT14, DHX9, SMARCA5, SMC1A, PPT2, RPL26, PTGR2, HSP90AA1, KRT18, TUBA4A, CES3, GHITM, PRSS3, SND1, PIGU, TP53I3, TUBA1A, ABHD17C, FASN, SLC2A1, PSMB1, ABHD2, ACTB, TEX30, PPARG, APEH, UGT1A8, HSP90AB1, HTRA2, NUCLEOLIN, HADHA, IVD, H3-5, FAAH2, H3-3B, ZMPSTE24, P4HB, SLC16A1, KRT86, PHB2, GSTP1, PAFAH1B2, ALB, HADH, HNRNPUL2, SLC16A3, ABHD12B, HNRNPC, DHRS1, CTSD, MYADM, PTBP1, H4C16, TECR, PSMB4, CANX, KRT19, UGT1A7, PPME1, SPTLC2, PCBP1, H2AZ1, SHMT2, ALDOA, ISOC2, KRT40, RPLP2, CES1, FAH, BCHE, ABHD4, MCCC1, KRT35, PEBP1, PLD3, KHSRP, NOP58, YWHAZ, H2BC13, GAPDH, KRT84, XRCC5, BTD, PABPC1, PLEC, HSD17B12, SPTAN1, KRT37, CPT1A, NASP, PARK7, SEC23IP, HNRNPH1, PPIA, HACL2, SCPEP1, SERAC1, EIF4A3, PREPL, ABHD14B, DSP, HSPA1B, UGT1A9, UGT1A5, GHRH, PC, KRT1, ATP5F1B, HNRNPA1, H3-4, EEF1A1, ABHD13, XRCC6, HNRNPH2, PCCB, CPVL, HSPA4L, MCCC2, ACACA, HSPD1, HSPA9, ATP1A1, HSP90B1, FAAH, SLC17A9, RPL3, LIPE, NIPSNAP1, RPS16, HNRNPF, SLC25A6, GLUD1, PSMB6, TUBB4B, PNPLA6, PLA2G15, GSTO1, NNT, LIPC, TARS1, DDX17, UBA1, ACADVL, CPT2, VIM, TUBB, RPS2, YWHAE, TUBB2B, PNPLA3, RPLP1, ACACB, CTSA, KRT10, GATD3, SYNCRIP, KRT17, SLC1A5, SLC25A32, PARL
Column: 41467_2017_1319_MOESM4_ESM.xlsx-4j_0_5_µM_rep_2-symbol
Caption: Supplementary Data 1

Genes (394): PRCP, H2BC21, ATP5PB, KPRP, ATP1A1, FAAH2, GAPDH, RPL7, HLCS, CLTC, HNRNPUL2, PPIG, SHMT2, MGST3, ZMYM2, KLK6, ALB, RPS3A, VDAC3, H2BC18, KRT1, ABHD17B, PEBP1, EEF1A1, RPL15, LRPPRC, SRSF4, RPS24, PARK7, GYG1, FAAH, GSTP1, ACTA1, FKBP1A, RRM1, ESD, CFL1, PSMB5, ABHD16A, DYNLL1, HSP90B1, HSP90AB1, TUBA1A, DPP8, HNRNPA0, PAFAH1B3, ANXA2, CES1, HNRNPF, EEF1A2, GHITM, PABPC3, LUC7L2, TECR, FAU, SRRM2, VIL1, RPL13, HNRNPA3, ACACB, HNRNPU, TUBA4A, RBBP9, EIF4A1, GSTO1, DDX5, PPME1, P4HB, TM9SF2, FUS, PRSS2, RPL7A, HNRNPD, PARP16, SYNE2, SND1, GATD3, ABHD10, SPR, DDHD1, DPP7, SRSF10, SIAE, RBM3, KRT5, PPAN, PNPLA6, NKAP, TEX30, HNRNPDL, PRPF38A, KRT16, PNPLA3, SLC25A10, ACOT2, CES3, SLC16A3, PRDX3, PC, PREPL, HADH, KRT19, MTCH2, NIPSNAP1, RPLP1, RBM39, RPL36, EEF1G, CPT1A, PPT2, CANX, ODAD2, MDH2, ABHD3, RPS8, SLC25A3, RPL24, TPP2, PA2G4, SLC25A4, SCPEP1, PSMB4, ILF3, CTTN, RPS16, FASN, DAGLB, RPL26, SRRM1, ALDH2, U2SURP, GSTK1, HSD17B12, CCT8, PHB2, DHX9, RNPS1, ATP5F1B, KRT6A, ATP2A2, DPP9, DDX17, CPVL, FTSJ3, CTSA, HADHA, GANAB, HACD3, YWHAZ, ISOC2, ACAD11, THRAP3, NOTUM, PSMB7, SHMT1, RPL18A, ABHD12B, ATP6V0C, SLC2A1, HSPA5, VDAC2, HNRNPC, ACTB, HDHD3, MYH9, PARL, SNRNP70, ABHD12, ABHD14B, KRT2, TARS1, RAN, ABHD2, SREK1, SPTLC1, HNRNPA2B1, LYPLA2, HSD17B10, ZMPSTE24, PPIA, ENO1, LIPC, KRT3, HSPD1, SPTAN1, PCCB, RPS6, NAMPT, HNRNPAB, PPAN-P2RY11, ISOC1, DYNLL2, ABHD6, HSPA8, ELAVL1, HSD17B8, SLC3A2, AFMID, DCD, TTN, SLC25A20, DDX46, PRKDC, YWHAQ, H4C16, RPL10, ABHD13, IAH1, ARL6IP4, LIPE, FAH, PGAP1, KRT10, SRSF3, HNRNPH2, DDX23, ECI2, PSMB8, RPL6, NNT, SLC25A32, CES2, PSMA7, PCBP3, RPL31, TUFM, RSRC2, PABPC1, EMD, ACACA, ABHD17A, SLC2A3, RBBP6, HSPA9, SERAC1, SNX27, LIPA, CYCS, GPX2, TP53I3, RPS23, LDHB, H2BC13, PSMB6, UBC, BTD, PKM, RPL27A, PNPLA2, SLC25A5, SRSF11, SYNCRIP, PFN1, DDX39A, GGH, HSP90AA1, SLC25A6, ABHD4, H2AZ1, KRT14, MT-CO1, H1-5, NOP56, UBA52, NUCLEOLIN, RSRC1, SLC7A5, NIPSNAP2, MATR3, ARGLU1, LUC7L3, RPL3, ABHD17C, LYPLAL1, H2AC25, RSL1D1, ACAA2, H1-0, CTSB, STT3B, CFL2, SRSF6, DDHD2, RACK1, STT3A, PNPLA8, SLC25A40, SLC35A3, ACAT1, SLC25A14, TUBB, SLC1A5, C1QBP, HNRNPH1, KRT8, PRPF38B, APEH, AKR1C3, RPS27A, H2BC12L, BCLAF1, ACTN4, OVCA2, RPL27, RPLP2, ECHS1, LDHA, SOAT1, VIM, PTGR3, PCBP2, SRSF1, CTSC, RMDN1, ALDH1B1, HNRNPK, ATP5F1A, AK2, YBX1, RPL13A, LYPLA1, SNRPD1, PSMB2, GLUD1, SCAF1, H2BC14, PRSS3, YWHAE, MCCC1, KRT9, H2AZ2, PRP4K, PTGR2, CD9, KHSRP, ADK, KRT17, UGT1A3, H2BC26, SURF4, MGST1, ACOT4, CPT2, RPN2, PANK4, AKR1C1, PPARG, CTSD, DDX21, PAFAH1B2, HNRNPR, XRCC6, ACTBL2, H1-2, DPP4, SRSF7, PCBP1, SLC16A1, PCCA, UBA1, SRSF2, HNRNPH3, DHRS1, GDI2, RPL4, HNRNPA1, SRSF5, PLA2G15, SEC23IP, RPL32, TRA2B, NCEH1, DSP, PRSS1, ABHD11, PAFAH2, HTRA2, KRT79, SF3B5, EEF2, KRT18, RPL18, SLC27A2, PSMA6, MTHFD1, PREP, AIG1, LBR, RHBDD1, SCCPDH, RPL21, DDX39B, PNPLA4, PSMB1
Column: 41467_2017_1319_MOESM4_ESM.xlsx-4j_10_µM_rep_1-symbol
Caption: Supplementary Data 1

Genes (306): H2BC13, PSMB7, PLA2G15, GATD3, STT3A, RBMXL1, CES3, SLC25A4, PC, NOTUM, PARL, HACD3, KRT16, NPM1, DDX39B, GSTP1, RBBP9, GYG1, RPL5, SLC27A2, SLC16A3, RPL21, PPARG, ATP5MF, IAH1, RPL3, PNPLA8, SLC25A5, HSP90AA1, ESD, EEF1G, ABHD17B, ALG1, RBM14, TUBA4A, PSMB6, PRDX1, HNRNPA2B1, VDAC3, ABHD17C, AIG1, KRT19, SLC25A32, PFN1, KRT8, DDX21, SLC1A5, DHX9, ACTA1, SLC7A5, TUBB, HNRNPA1, SRRM1, LIPA, UGT1A3, RHBDD1, DDHD1, ZMPSTE24, H2BC18, HSD17B10, CES1, PSMB2, HNRNPH2, H1-3, BCHE, PGAP1, EEF1A1, PSMA6, TMEM165, CPT1A, KRT2, TUBB4B, PSMB5, NCEH1, SURF4, ABHD2, ABHD11, H4C16, ABHD12, ACOX1, RPS27A, SNX27, KHSRP, PEBP1, DHRS1, ACTB, H1-5, LYPLA2, ABHD3, HLA-C, PRDX3, FAH, KRT17, SOAT1, APEH, MCCC1, HNRNPF, PAFAH2, HSPA9, IVD, H2BC12L, TP53I3, BTD, HNRNPA3, HADHA, PARP16, PAFAH1B3, SLC16A1, EIF4A1, PABPC1, RPN2, EEF2, HNRNPUL2, HSD17B12, YWHAZ, LYPLAL1, H2BC14, F2, PPT2, PNPLA6, CES2, PSMB1, HBA2, SERAC1, KRT1, SLC25A6, TRIM28, ADK, LACTB, NUDT8, MECR, PPME1, NUCLEOLIN, ACACB, ABHD13, HSD17B8, LIPC, TM9SF2, LIPE, DDHD2, ISOC2, PSMB4, ANXA2, KRT75, HNRNPDL, ABHD14B, PLA2G7, DDX39A, ATP2A2, HDHD3, HNRNPU, PHB2, HSPA8, KRT28, VDAC2, PNPLA4, PREP, PSMB8, RBMX, PNPLA3, AFMID, NOP56, DSP, HNRNPR, CYB5B, ABHD12B, PANK4, CD9, KIAA0586, GAPDH, MGST3, KRT79, MATR3, ENO1, TPP2, AKR1C3, HLCS, LUC7L2, HSD17B11, PNPLA7, RPL38, ABHD16A, DPP8, ACOT4, RPL15, RAN, SHMT2, PTGR3, LYPLA1, HNRNPUL1, H1-2, AKR1C2, FAAH2, ACOT2, HACL2, HSPA1B, DPP4, SLC4A4, PRPF8, PCCA, YWHAQ, DPP9, HNRNPAB, HNRNPK, PNPLA2, NIPSNAP1, HMGCS1, ATP5F1B, RPL32, SLC3A2, PLEC, CLTC, HADH, CTSC, FASN, RPL27, VIM, GSTK1, ALB, KRT13, SLC2A1, CYCS, HTRA2, YWHAE, OAT, KRT18, ILF3, HNRNPL, PTCD1, ACAT1, KLK6, ABHD17A, MT-CO1, H3C12, HSPD1, RBM39, PREPL, DPP7, NIPSNAP2, H2AC25, RPL6, SCPEP1, ABHD6, SCCPDH, PABPC3, PAFAH1B2, OVCA2, ABHD4, CPVL, H1-4, SLC25A3, SF3B5, RPL23, MDH2, SRRM2, PTBP1, GHITM, EEF1A2, FAAH, FUBP1, PTGR2, ACTBL2, UBA52, DAGLB, SLC25A20, DDX5, HSP90B1, CPT2, ALDH1B1, ABHD10, KRT14, TEX30, ACACA, TECR, PKM, H3-3B, HNRNPD, GSTO1, CTSA, LDHA, KRT10, ACOT7, ACTN1, RPL27A, PDIA3, HSPA5, AKR1C1, TUBA8, PCBP1, KRT6A, KRT5, PRKDC, ALDH2, SYNCRIP, PRCP, PCBP2, ECHS1, TUBA1A, ATP5F1A, HSP90AB1, HNRNPH1, SIAE, RPL18, KRT9, HRNR, ATP1A1
Column: 41467_2017_1319_MOESM4_ESM.xlsx-4j_10_µM_rep_2-symbol
Caption: Supplementary Data 1

Paper: PMC5701053
